Paper: PMC3882327
Source: Rummagene, which extracts columns of genes from supplementary tables. Genes are given as human symbols even where the study used another organism, and not in the table's order.

Column: 1752-0509-7-141.nxml--DNA_methylated_genes
Caption: stages, four (EVX1, HOXA9, OTX2, TLX3) have already been discussed in earlier sections. Table **11**  Significance of transcription factors in LUADCommon across Stages (Table 2 )FOXG1HAND2HOXB4PHOX2AUnique TFs in Stage I (total 6)HLA-GBCL11BUTF1Unique TFs in Stage II (total 6)EMX2NKX6-2OLIG2ZNF577Unique TFs in Stage III (total 13)EPOGERM1IRX1
Genes (20): AJAP1, FOXG1, GAS7, GRIK3, HAND2, HLA-G, HOXA9, HOXD12, HOXD4, HOXD8, IVL, LY96, MSC, NEFM, NID2, PHOX2A, PRKCB, SERPINB5, TAL1, TLX3

Column: 1752-0509-7-141.nxml--Stage_DNA_methylated_genes_identified_as_TFs
Genes (13): BCL11B, EMX2, EPO, FOXG1, HAND2, HLA-G, HOXB4, IRX1, NKX6-2, OLIG2, PHOX2A, UTF1, ZNF577
